Paper: PMC3492873
Source: Rummagene, which extracts columns of genes from supplementary tables. Genes are given as human symbols even where the study used another organism, and not in the table's order.

Column: srep00821.nxml--Gene
Caption: hybridization of the TnT products to microarrays were designed using a custom Perl/BioPerl script (**Table 4**)  Detection oligonucleotidesAQP3PCDH21FCGBPC19orf57DMKNDCTS100A8LAMB1SLC2A1APLP1BCL2L2CTNNBIP1FADS1LEF1MYCGLI1CSTATACSTD1NPNTSCD5BNC2SOX4MON1BIGF2BP2FZD8C1orf117PPAP2BPLCE1CHGAGLI2JUNPTCH1
Genes (32): APLP1 AQP3 BCL2L2 BNC2 BRME1 CDHR1 CHGA CSTA CTNNBIP1 DCT DMKN EPCAM FADS1 FAM131C FCGBP FZD8 GLI1 GLI2 IGF2BP2 JUN LAMB1 LEF1 MON1B MYC NPNT PLCE1 PLPP3 PTCH1 S100A8 SCD5 SLC2A1 SOX4
